Paper: PMC12516505
Source: Rummagene, which extracts columns of genes from supplementary tables. Genes are given as human symbols even where the study used another organism, and not in the table's order.

Column: main.nxml-Table_1-Nearest_gene_s
Genes (6): EZR FAM3D FBXW8 GK2 SLCO3A1 STAB2

Column: mmc1.pdf-7-Unnamed_4
Genes (6): ANKRD31 AOPEP CFAP20DC EZR GK2 STAB2
